Source: Rummagene, which extracts columns of genes from supplementary tables. Genes are given as human symbols even where the study used another organism, and not in the table's order.

Genes (1606): AAAS, AARS1, AASS, ABCE1, ABHD11, ABHD12, ABLIM1, ABRACL, ACADM, ACAT2, ACBD6, ACO2, ACSL3, ACTB, ACTG1, ACTL6A, ACTN4, ACTR10, ACTR2, ACTR3, ADH5, ADI1, ADIRF, ADRM1, ADSS2, AGPS, AGR2, AHSA1, AIFM1, AIG1, AIMP1, AIMP2, AK2, AKIP1, AKIRIN1, AKR1A1, AKR1B1, ALDH2, ALDH3A2, ALDH7A1, ALDH9A1, ALG5, AMD1, ANAPC10, ANP32A, ANP32B, ANP32E, ANXA2, ANXA5, ANXA6, ANXA7, AP1S2, AP2M1, APELA, APEX1, API5, APMAP, APOC1, APOE, AREG, ARF4, ARFRP1, ARG2, ARHGDIA, ARL1, ARL4A, ARL6IP1, ARL6IP4, ARL6IP5, ARLN, ARPC3, ARPC4, ARPC5, ASAH1, ASL, ASPM, ATF4, ATIC, ATP1A1, ATP1B1, ATP2A2, ATP2B1, ATP5F1A, ATP5F1B, ATP5F1C, ATP5F1D, ATP5F1E, ATP5IF1, ATP5MC1, ATP5ME, ATP5MF, ATP5PB, ATP5PD, ATP5PO, ATP6AP1, ATP6AP2, ATP6V0B, ATP6V1B2, ATP6V1C1, ATP6V1H, ATRAID, ATXN10, AUP1, AURKA, AURKB, AUTS2, B2M, B9D1, BAG6, BANF1, BAP1, BASP1, BCAS2, BCCIP, BCL11A, BIRC5, BNIP3L, BOC, BOLA3, BOP1, BRIX1, BRMS1, BSG, BST2, BTF3L4, BUB3, BUD23, BZW1, BZW2, C11orf58, C12orf75, C14orf119, C17orf58, C1GALT1, C1QBP, C5orf15, C6orf132, C6orf136, C8orf33, CACFD1, CACYBP, CALM1, CALM2, CANX, CAP1, CAPZA1, CAPZA2, CAPZB, CARD19, CARS1, CASP2, CASP6, CAST, CBL, CCDC12, CCDC25, CCDC47, CCDC80, CCL20, CCNA2, CCNB1, CCNB2, CCND1, CCNH, CCNL1, CCNL2, CCT2, CCT3, CCT4, CCT5, CCT6A, CCT7, CCT8, CD151, CD164, CD200, CD24, CD320, CD46, CD47, CD63, CD74, CD81, CD9, CD99, CDC123, CDC20, CDC37, CDC37L1, CDC40, CDC42EP1, CDC45, CDC73, CDCA3, CDCA4, CDH1, CDH2, CDH6, CDK1, CDK16, CDK4, CDK5RAP3, CDK7, CEACAM1, CEACAM5, CEACAM6, CEBPZ, CENPA, CENPE, CENPF, CENPV, CENPW, CFAP298, CFAP95, CFDP1, CHCHD10, CHCHD2, CHEK1, CHMP4A, CHMP4B, CHMP5, CHORDC1, CHP1, CHPF, CHURC1, CIB1, CINP, CIRBP, CIRSR, CISD1, CITED2, CKAP2, CKB, CKLF, CKS1B, CKS2, CLDN3, CLDN4, CLDN6, CLDN7, CLDND1, CLIC1, CLNS1A, CLPP, CLTA, CLTB, CLU, CMAS, CMPK1, CMTM3, CMTM8, CNIH1, CNIH4, CNMD, CNN3, CNP, CNPY2, CNTNAP2, COL1A2, COL2A1, COL9A2, COMMD1, COMMD8, COPA, COPB2, COPE, COPG1, COPS2, COPS3, COPS4, COPS5, COPS6, COPS8, COPZ1, COQ9, COX19, COX20, COX4I1, COX5B, COX6C, COX7A2, COX7B, COX7C, COXFA4L3, CPE, CPNE1, CPNE3, CPSF3, CPXM1, CRABP1, CRABP2, CRIPTO, CRLS1, CRTAP, CSE1L, CSKMT, CSNK2A1, CSNK2B, CSRP2, CST3, CTDSP1, CTNNB1, CTNNBL1, CTPS1, CTSA, CTSC, CTXN1, CUX1, CWC15, CXADR, CXCL1, CXCL14, CXCL3, CXXC5, CYB561A3, CYB5A, CYCS, CYP26A1, CYP2S1, CYRIB, CYSTM1, DAP3, DARS1, DBI, DCAF13, DCTN6, DCUN1D5, DCXR, DDAH2, DDX1, DDX10, DDX18, DDX21, DDX24, DDX27, DDX39A, DDX5, DDX52, DDX54, DECR1, DERL1, DGCR2, DHCR24, DHCR7, DHPS, DHRS4, DHRS4L2, DHX15, DKC1, DLC1, DLD, DLGAP5, DLK1, DMAC1, DMKN, DMRTA1, DNAH14, DNAJA1, DNAJA2, DNAJB6, DNAJC15, DNAJC3, DNAJC7, DNAJC8, DNMT3B, DNPEP, DNPH1, DPH2, DPM1, DPPA4, DPYSL3, DRG1, DSG2, DSTN, DTD1, DUSP6, DUT, DYNC1I2, DYNC2I2, DYNLRB1, DYNLT3, DYRK2, EAPP, EBNA1BP2, EBP, EBPL, ECHS1, ECI2, ECT2, EDNRA, EEF1AKMT4, EEF1D, EEF1E1, EFNA1, EFNA4, EFNA5, EFNB1, EHD4, EI24, EIF1, EIF2AK2, EIF2AK4, EIF2B3, EIF2B5, EIF2S1, EIF2S2, EIF3D, EIF3E, EIF3I, EIF3J, EIF3K, EIF3M, EIF4A1, EIF4A2, EIF4A3, EIF4E, EIF4EBP1, EIF4G2, EIF5A, EIF5B, EIF6, ELAVL1, EMC2, EMC3, EMC7, EMP2, EMX2, ENC1, ENO1, ENTPD6, EPC1, EPCAM, EPS8L2, ERBB2, ERBB3, ERGIC3, ERLIN2, ERP44, ERRFI1, ESD, ESF1, ESRP1, ETFA, ETFB, ETHE1, ETS1, ETV4, EWSR1, EXOSC4, EXOSC7, EXOSC8, EXOSC9, EZR, FABP1, FABP5, FABP7, FADS1, FAH, FAM110A, FAM133B, FAM162A, FAM174C, FAM177A1, FANCL, FAR1, FARSB, FBH1, FBLN1, FDFT1, FDPS, FDX1, FEN1, FERMT1, FEZ1, FEZ2, FEZF1, FGD4, FGFBP3, FGFR1, FHL2, FIGNL2, FIP1L1, FKBP10, FKBP1A, FKBP3, FKBP4, FLNB, FLYWCH2, FMC1, FOS, FOXD3, FOXH1, FOXJ3, FOXN3, FRG1, FRZB, FSCN1, FST, FTH1, FTL, FUBP1, FUS, FXYD3, FXYD5, FXYD6, FZD3, FZD5, FZD7, GABPB1, GABRB3, GAL, GALE, GAN, GANAB, GAP43, GAPDH, GAR1, GART, GATAD1, GATD1, GCHFR, GDI2, GEMIN7, GFPT1, GFUS, GGA1, GGNBP2, GHITM, GID8, GJA1, GLG1, GLI3, GLO1, GLOD4, GLRX, GLRX3, GLRX5, GLTP, GLUD1, GLUL, GMFB, GMNN, GMPS, GNA12, GNG11, GNL2, GNL3, GOLGA4, GORASP2, GOSR2, GOT1, GOT2, GPAA1, GPC3, GPC4, GPI, GPR176, GPSM3, GPX2, GRPEL1, GRSF1, GSN, GSS, GSTA4, GSTK1, GSTO2, GSTP1, GTF2B, GTF2F2, GTF2H1, GTF3A, GTPBP4, GTSE1, GUK1, GYPC, H2AX, H2AZ1, H4C3, HADHA, HADHB, HAPLN1, HAT1, HBS1L, HCCS, HCFC1R1, HDAC1, HDAC2, HDDC2, HERPUD1, HES1, HESX1, HIBCH, HIF1A, HINT3, HLA-B, HLA-C, HM13, HMGA1, HMGB1, HMGB2, HMGB3, HMGCS1, HMMR, HMOX2, HNRNPA0, HNRNPA2B1, HNRNPA3, HNRNPC, HNRNPDL, HNRNPF, HNRNPH1, HNRNPH2, HNRNPH3, HNRNPK, HNRNPM, HNRNPR, HNRNPU, HOOK2, HPF1, HSD17B12, HSD17B4, HSD17B7, HSF1, HSP90AA1, HSP90AB1, HSPA1A, HSPA4, HSPA6, HSPA8, HSPA9, HSPB1, HSPBP1, HSPD1, HSPE1, HSPH1, HTATSF1, ID1, ID2, ID3, IDH1, IDH2, IDH3G, IDI1, IER2, IER3, IFI27, IFITM3, IFRD1, IFT20, IFT43, IGBP1, IGDCC3, IGFBP3, IGFBP5, IK, IL32, ILF2, ILRUN, IMMT, IMP3, IMPA1, IMPDH2, INKA1, INSIG1, INTS10, IPO7, IQGAP1, IRF2BP2, IRX2, ISG15, ISOC2, ISYNA1, ITGA6, ITGB1, ITGB1BP1, ITGB3BP, ITM2B, ITM2C, ITPA, IVNS1ABP, JADE1, JARID2, JMJD6, JOSD2, JPT1, JUN, JUNB, JUND, JUP, KAT2A, KAT8, KDELR2, KDSR, KIF20B, KIF22, KIF23, KIF5B, KIFC1, KLHDC8A, KNOP1, KNSTRN, KPNA2, KRT18, KRT19, KRT20, KRT8, KTN1, L1TD1, LAGE3, LAMP1, LAMTOR5, LAP3, LAPTM4A, LAPTM4B, LARP1, LARP7, LASP1, LBR, LCN2, LDAF1, LDHA, LDHB, LEPROTL1, LGALS1, LGALS3, LGALS4, LGI1, LGMN, LHX2, LIG1, LIN28A, LITAF, LMAN1, LMAN2, LMNA, LMNB1, LMO1, LMO4, LMO7, LRRC4C, LRRFIP2, LSR, LTA4H, LTAP1, LUC7L, LY6E, LYPLAL1, LYSET, MACROH2A1, MACROH2A2, MAD2L1, MAD2L2, MAGED2, MAGOH, MAGOHB, MAGT1, MAL2, MALSU1, MANF, MAP1B, MAP1LC3B, MAP2K1, MAP4K4, MAPK10, MAPRE1, MARCKS, MAVS, MBIP, MCL1, MCM3, MCM5, MCM7, MCRIP2, MCTS1, MDFI, MDH1, MDH2, MDK, MED19, MED21, MED4, MED6, MED8, MEF2C, MEST, METAP2, METTL5, MFGE8, MFN2, MGAT2, MGST1, MGST3, MIB2, MICU2, MIEN1, MIMS1, MIMS2, MINDY2, MITD1, MKI67, MKRN1, MLLT11, MMADHC, MMD, MND1, MORF4L1, MORF4L2, MPC1, MPG, MPHOSPH6, MRGBP, MRPL13, MRPL15, MRPL16, MRPL21, MRPL24, MRPL3, MRPL34, MRPL44, MRPL45, MRPL47, MRPL48, MRPL57, MRPS10, MRPS12, MRPS16, MRPS18B, MRPS18C, MRPS22, MRPS28, MRPS35, MRPS5, MRPS6, MRPS9, MRS2, MSH2, MSMO1, MSX1, MT-ATP6, MT-CO1, MT-CO2, MT-CO3, MT-CYB, MT-ND1, MT-ND2, MT-ND3, MT-ND4, MT1E, MT1G, MT1H, MT1X, MT2A, MTCH2, MTDH, MTHFD2, MTHFS, MTIF2, MTIF3, MTLN, MTRES1, MTX1, MTX2, MVD, MYBL2, MYDGF, MYL12A, MYL12B, MYL6, MYL9, MYLIP, NAA10, NAA20, NAE1, NAMPT, NANOG, NANS, NAP1L1, NAP1L4, NAPG, NARF, NARS1, NASP, NBEAL1, NBN, NCAPG, NDC80, NDUFA1, NDUFA10, NDUFA12, NDUFA13, NDUFA5, NDUFA8, NDUFA9, NDUFAB1, NDUFAF2, NDUFAF4, NDUFAF6, NDUFB3, NDUFB4, NDUFB5, NDUFB6, NDUFS2, NDUFV1, NELL2, NEMF, NEO1, NES, NET1, NEU1, NFATC3, NFX1, NFYB, NGFR, NGLY1, NICOL1, NIFK, NIPSNAP1, NIPSNAP2, NMB, NME1, NME3, NME4, NME7, NMRK2, NNAT, NOA1, NOB1, NOC4L, NOL11, NOL7, NOP14, NOP58, NOVA1, NPC2, NPM1, NPRL2, NPY, NR2F1, NRBF2, NRBP1, NRP2, NSA2, NSMCE1, NSMCE2, NSMCE4A, NUCB1, NUCKS1, NUCLEOLIN, NUDC, NUDT1, NUDT4, NUDT5, NUF2, NUP35, NUP37, NUP54, NUP93, NUPR1, NUSAP1, NXF1, NXT1, OAT, OAZ1, OAZ2, ODC1, OLA1, OLFM1, OLFM3, OLFML3, ORMDL2, OTX1, OTX2, P4HB, P4HTM, PA2G4, PABPC4, PAFAH1B3, PAICS, PANK3, PAPSS1, PARD6B, PARP1, PAX3, PAX6, PBDC1, PCBD1, PCBP4, PCID2, PCNA, PCYOX1, PDCD10, PDCD2L, PDCL3, PDHA1, PDIA6, PDLIM1, PDPN, PEDS1, PEG10, PEPD, PERP, PEX13, PFDN2, PFDN4, PFKM, PFN2, PGAM1, PGAP4, PGK1, PHACTR2, PHB1, PHC1, PHF20L1, PHGDH, PHGR1, PHLDA1, PI3, PIF1, PIGF, PIGR, PIGT, PIGU, PIGW, PIM2, PIMREG, PIN4, PITHD1, PKDCC, PKM, PLAAT3, PLAC8, PLEC, PLEK2, PLK1, PLP1, PLP2, PLPP1, PLPP2, PLPP5, PLRG1, PMAIP1, PMPCB, PNRC1, PNRC2, PODXL, POLR1D, POLR1H, POLR2G, POLR2H, POLR2K, POLR3G, POMP, PON2, POR, POU5F1, PPA1, PPCDC, PPCS, PPIA, PPIB, PPID, PPM1A, PPM1G, PPP1CA, PPP1CC, PPP1R16A, PPP1R1A, PPP1R2, PPP2R1A, PPP2R2A, PPP2R5C, PPP4C, PPP6C, PRDX1, PRDX2, PRDX3, PRDX4, PRDX6, PRELID1, PRELID3B, PRELP, PRKACB, PRKAG1, PRKAR1A, PRMT1, PRMT5, PRPF19, PRPF40A, PRPS2, PRPSAP1, PRR11, PRR13, PRRC1, PRRT2, PRSS23, PRTG, PRXL2A, PSAT1, PSIP1, PSMA1, PSMA2, PSMA3, PSMA4, PSMA5, PSMA7, PSMB1, PSMB2, PSMB3, PSMB5, PSMB6, PSMB7, PSMC1, PSMC2, PSMC3, PSMC4, PSMC5, PSMC6, PSMD11, PSMD12, PSMD13, PSMD14, PSMD2, PSMD3, PSMD4, PSMD6, PSMD7, PSMD8, PSME1, PSME2, PSMF1, PSMG1, PSMG2, PSPC1, PSRC1, PTBP1, PTDSS1, PTGES2, PTGES3, PTMA, PTN, PTP4A1, PTPN1, PTRH2, PTS, PTTG1, PUF60, PUM3, PYCARD, PYGB, RAB11A, RAB13, RAB1B, RAB2A, RAB7A, RAB9A, RABGAP1L, RAC1, RAC3, RAD23A, RAD51AP1, RAE1, RAN, RANBP1, RARRES2, RARS1, RASSF7, RBBP4, RBBP5, RBBP7, RBCK1, RBIS, RBM18, RBM42, RBM47, RBM8A, RBMX, RBPMS2, RCC2, RDH11, REEP4, REEP5, REPIN1, REXO2, RFC3, RFC4, RGS5, RHOB, RHOC, RIOK1, RMDN1, RNASEH2B, RNF114, RNF170, RNF213, RNH1, RNMT, RO60, ROR1, RPA2, RPAP3, RPE, RPF1, RPIA, RPL21, RPL22L1, RPL26L1, RPL36, RPL36AL, RPL7, RPL8, RPN1, RPN2, RPP25, RPP40, RPS18, RPS2, RPS21, RPS29, RPS4X, RRAS2, RRBP1, RRM1, RRM2, RRP1, RRP9, RSL24D1, RTCB, RTF1, RTRAF, RUVBL1, RUVBL2, S100A10, S100A11, S100A13, S100A14, S100A16, S100A4, S100A6, S100B, SAAL1, SACK1D, SACK1H, SAFB, SAMM50, SAP18, SAP30BP, SAR1A, SAR1B, SARAF, SCAMP3, SCARB2, SCD, SCFD1, SCG3, SCGB3A2, SCRG1, SCRN2, SDAD1, SDC1, SDCBP, SDF2L1, SDHD, SEC13, SEC23B, SECISBP2, SELENBP1, SELENOP, SELENOS, SEMA6A, SEPHS1, SEPHS2, SERBP1, SERF2, SERINC2, SERINC3, SERP1, SERPINB1, SERPINB9, SERPINH1, SF3A3, SF3B2, SF3B5, SF3B6, SFN, SFPQ, SFRP1, SFRP2, SGO2, SH3KBP1, SHISA2, SIRAL2, SIX3, SKIL, SKP1, SLC16A1, SLC25A19, SLC25A39, SLC25A6, SLC2A1, SLC2A3, SLC2A8, SLC35B2, SLC37A4, SLC39A10, SLC39A7, SLC3A2, SLC44A1, SLC7A11, SLIRP, SLTM, SMAGP, SMARCB1, SMC1A, SMC2, SMC3, SMC4, SMIM26, SMOC1, SMS, SNAI2, SNAP23, SNRNP40, SNRPA, SNRPA1, SNRPB2, SNRPC, SNRPD1, SNRPD2, SNRPD3, SNRPF, SNRPG, SNRPN, SNX1, SNX17, SNX2, SNX3, SOCS1, SOD1, SON, SORBS2, SORD, SOX10, SOX11, SOX2, SOX4, SOX9, SPAG5, SPC25, SPCS3, SPINT2, SPON2, SPRY1, SPTSSA, SQLE, SQSTM1, SRA1, SREBF1, SRI, SRP14, SRP54, SRP9, SRRM1, SRSF3, SRSF5, SSB, SSBP1, SSR1, SSR4, ST13, STAG1, STAT1, STIP1, STMN1, STMN3, STOML2, STRA6, STRAP, SUGT1, SUMF2, SUN1, SUPT16H, SYAP1, SYF2, SYNCRIP, TACC3, TAF1D, TAF2, TAF7, TAF9B, TAGLN, TALDO1, TARDBP, TARS1, TATDN1, TBC1D20, TBL3, TCAF1, TCEA1, TCEAL4, TCEAL8, TCF7L1, TCP1, TDG, TENT5B, TERF1, TFAP2A, TFAP2B, TFAP2C, THOC7, TIAL1, TIMM13, TIMM44, TIMM9, TIMP1, TKT, TLE4, TLE5, TM4SF1, TM9SF2, TMBIM4, TMBIM6, TMED10, TMED3, TMED9, TMEM106B, TMEM109, TMEM11, TMEM123, TMEM129, TMEM134, TMEM141, TMEM14B, TMEM176B, TMEM181, TMEM205, TMEM230, TMEM243, TMEM248, TMEM53, TMEM59, TMEM64, TMEM68, TMEM9, TMOD3, TMSB10, TMSB15A, TMSB4X, TMX2, TMX4, TNFRSF12A, TNIP1, TNNC2, TNNT1, TOB1, TOMM5, TOMM7, TOMM70, TOP1, TOP2A, TP53RK, TPBG, TPD52, TPM1, TPM2, TPM3, TPMT, TPST2, TPX2, TRA2A, TRAPPC6A, TRIM24, TRIM71, TRIML2, TRMT112, TSC22D1, TSFM, TSG101, TSN, TSPAN1, TSPAN18, TSPAN3, TSPAN6, TSPAN8, TSR1, TST, TSTD1, TTC3, TTK, TTYH1, TUBA1A, TUBA1B, TUBA1C, TUBB, TUBB2A, TUBB2B, TUBB4B, TUBB6, TUBG1, TXN, TXNDC15, TXNDC9, TYMS, UACA, UAP1, UBA2, UBB, UBC, UBE2A, UBE2B, UBE2C, UBE2G2, UBE2J1, UBE2L3, UBE2N, UBE2S, UBE2T, UBE2V2, UBN1, UBXN4, UCHL1, UCHL3, UFC1, UFD1, UGDH, UGP2, UHMK1, UNC50, UPP1, UQCC3, UQCRC1, UQCRC2, UQCRQ, USO1, USP14, USP34, USP44, USP48, USP9X, UTP11, UTP14A, UTP18, UTP6, UXT, VAPA, VARS1, VAT1, VBP1, VCAN, VCL, VCP, VDAC1, VDAC3, VIM, VKORC1, VMP1, VPS13A, VPS35, VPS52, VPS72, VRK1, VRTN, VSIG10, WASHC1, WDR12, WDR3, WDR46, WDR70, WFDC2, WLS, WRAP73, XRCC5, XRCC6, YAE1, YEATS4, YIPF4, YTHDF2, YWHAE, YWHAQ, YWHAZ, ZC3H13, ZC3H15, ZC3H7A, ZC3HC1, ZCCHC17, ZDHHC20, ZDHHC3, ZFAND1, ZFAND6, ZFHX4, ZFP36L1, ZFP36L2, ZFP42, ZFTRAF1, ZIC2, ZKSCAN1, ZMYND8, ZNF207, ZNF326, ZNF428, ZNF503, ZNF562, ZNF770, ZNF830, ZPR1, ZSCAN10, ZSWIM7
Column: 41598_2020_75657_MOESM6_ESM.xlsx-TableS6-Unnamed_7
Caption: clusters calculated in the integration analysis of these two samples (Fig. 3f, Supplementary Table **S6**)  Supplementary Table S6

Genes (279): ACTC1, ACTG2, ADAM12, ADAMTS5, ADAMTS9, ADGRE5, ADHFE1, ADRA2A, AGER, ALG10B, ALKAL1, ALPK2, ANKRD1, ANKRD33, ANXA1, ANXA8L1, APLNR, APOB, ASIC3, ATP1A2, ATP1A4, AZU1, BNC1, BNIP3, BOLL, C19orf18, C1QL1, C7orf57, CACNA1F, CACNG5, CALHM5, CALY, CAPN6, CAV1, CCDC80, CCSAP, CD177, CD36, CDH11, CDH13, CDH5, CDH6, CDKN2B, CES1, CES3, CFAP144, CFAP96, CHI3L1, CHSY3, CIMIP2B, COL12A1, COL3A1, COL6A3, COL8A1, COMP, COX6B2, CPED1, CPNE7, CPO, CSAG3, CYP4F11, CYS1, DAGLA, DGKK, DKK1, DLL1, DNAH1, DNER, DPP7, DRD4, EFNA2, EFNA3, EGFLAM, EGR1, ELAVL3, EMP1, ENTPD2, EOMES, ERG, ERVH48-1, ESYT2, FAM151A, FAM163B, FAM217A, FANK1, FCN3, FGFBP1, FILIP1, FLNC, FMOD, FN1, GABRA1, GALR1, GATA3, GCNT4, GDF6, GHRHR, GJA5, GNA14, GNG8, GPR17, GPR179, GPR20, GPR83, GREB1L, GREM1, GUCA1B, H1-0, H2BC11, H3C6, H4C16, HAS2, HBA2, HCK, HJV, HLA-F, HSF4, HTR1A, HUNK, IDUA, IGF2, IGFBP5, IGFBP7, IL1R1, IL22RA1, IL2RB, INPP4B, INSC, IP6K3, ISLR, ITGA11, ITGA8, ITGB6, ITIH4, KCNAB3, KCND3, KCNE1, KCNJ3, KCNK9, KCNMB1, KIF19, KIF26B, KLHDC7A, KLK14, KLK5, LAMB3, LAMC2, LCP1, LGI1, LGR5, LIAT1, LINGO3, LPL, LRRN4, LTF, LUM, MAB21L2, MADCAM1, MAG, MAP1A, MARCHF11, MCHR1, MDGA2, MEIOB, MGARP, MICAL2, MIXL1, MLXIPL, MMP23B, MMRN1, MSRB3, MYH3, MYO15A, MYO15B, MYO7B, MYOCD, MYOM1, MYT1L, NAPRT, NLRC3, NME8, NOXA1, NR2F2, NT5E, OXER1, P2RX2, PAPPA, PAX6, PCDH15, PCDH7, PCDHB6, PCP4, PDCL2, PDE6C, PDGFRB, PKP1, PLXNA2, POLR3GL, POU3F2, PPP1R17, PRAM1, PRH1, PROKR2, PRR15L, PRRX1, PTAFR, PXDNL, RBM46, RBP7, RBPJL, RDH16, RDH5, REEP6, RGS10, RSPO3, RTL1, RUFY4, RUNDC3B, SCART1, SCN11A, SCNN1D, SCRT1, SEC24C, SERPINB3, SERPINB4, SERPINE1, SEZ6, SH3TC1, SIGLEC6, SLC17A7, SLC34A2, SLC4A5, SLC7A5, SLITRK1, SMIM45, SNAI2, SPINK5, SPP1, SRRM5, SRY, STAC3, SYT9, TAS2R4, TGFBI, TGM2, TIE1, TIMP3, TIMP4, TM4SF1, TMEM119, TMEM158, TMEM256, TNC, TNFRSF19, TNFSF15, TNN, TNNI3, TPSG1, TRPA1, TRPC5, TRPC6, TSGA10IP, TUBB8, TUBB8B, TXNRD2, UNC45B, UNC5C, UPK3B, UPK3BL2, UTF1, VCX, WLS, ZCCHC12, ZDHHC11B, ZFPM2, ZMAT1, ZNF433, ZNF516, ZNF763
Column: 41598_2020_75657_MOESM3_ESM.xlsx-TableS3-Unnamed_1
Caption: CNV profiles for the hPSCs tested in this work are described in Supplementary Table **S2**  Supplementary Table S3

Paper: PMC7596514 (part 2 of 2)
